Paper: PMC5727337
Gene lists read by software from the paper's tables and supplementary files (Rummagene). Names were converted to human gene symbols, whatever the organism studied; row order is not kept.

Column: CAM4-6-2787.nxml--Gene
Caption: carried out RNA‐seq to discover gene expression changes with Sorafenib treatment. Either DMSO or **2**  Genes with high expression in HCC‐0010 cell linesTGFB2BMP2NPPBNSD1SETD7CD44LAMC2
Genes (7): TGFB2 SETD7 BMP2 NSD1 CD44 LAMC2 NPPB
